Source: Rummagene, which extracts columns of genes from supplementary tables. Genes are given as human symbols even where the study used another organism, and not in the table's order.

Genes (17): ANKRD55 CARD8 CASTOR1 CCL3 CCR6 CD40 DNMT3B IL6R IRAK1 IRF5 PTPN22 PXK RASGRP1 RBPJ SPRED2 TAGAP TNFAIP3
Column: ijms-17-00900.nxml--Candidate_Gene
Caption: Although numerous genetic variants with pharmacogenetic potential [58] have been identified (**Table 4**)  The pharmacogenetics of RAMethotrexateMTHFRATICABCB1 (MDR1)MTHFD1SHMT1TYMSHydroxychloroquineIL-10AzathioprineITPAAnti-TNF agentsTNFTNFRSF1BFCGR3APTPRCMAPK14Rituximab

Genes (12): ATIC FCGR3A IL10 ITPA MAPK14 MTHFD1 MTHFR PTPRC SHMT1 TNF TNFRSF1B TYMS
Column: ijms-17-00900.nxml--Drug

Paper: PMC4926434
